Gene lists read by software from the paper's tables and supplementary files (Rummagene). Names were converted to human gene symbols, whatever the organism studied; row order is not kept.

Genes (830): ACP4 ACTA1 ACTR6 ADAM12 ADAM2 ADAM33 ADAMTS13 ADAMTS5 ADAMTSL3 ADCY1 ADGRA2 ADGRD1 ADGRE2 ADM ADPRHL1 ADRA1A ADRA2B ADRB1 AFAP1L2 AGAP2 AJM1 ALDH1A2 ALDH1A3 ALKAL2 ALOX12 ALX3 ALX4 ANKRD18A ANKRD27 ANKRD30A ANKRD30B ANKRD33B ANKRD63 ANKRD9 ANXA2R AP1S3 AP5B1 APBB1IP APOBEC1 ARC ARHGAP44 ARHGEF17 ARHGEF26 ARHGEF3 ASCL2 ASPDH ASS1 ATF7IP2 B3GAT2 B3GNT5 B4GALNT2 BAGE BAGE3 BAIAP2L1 BARHL1 BARX1 BCL6B BCL9L BDH1 BEAN1 BEST2 BHLHA9 BMP4 BMP7 BMP8A BNC1 BOLL BSCL2 C14orf180 C17orf107 C1QL3 C1QL4 C2CD2 C2CD4A CABIN1 CABS1 CACNA1G CALN1 CAPN12 CATSPERZ CAV1 CAVIN1 CAVIN3 CBLN2 CBLN4 CBS CCBE1 CCDC60 CCDC8 CCNI2 CD14 CD177 CD300C CD300LB CD300LF CDC50B CDH3 CDH7 CDYL CEBPA CELSR3 CGB7 CGB8 CHAD CHRD CHRNB1 CIDEA CLDN11 CLDN3 CLEC14A CLEC4C CNGA3 CNIH3 COCH COL14A1 COL23A1 COL24A1 COL2A1 COL8A1 COLEC12 CORO6 COXFA4L2 CPAMD8 CPEB1 CPNE5 CPNE7 CPNE8 CPPED1 CPT1A CPT1C CRABP1 CRABP2 CRACDL CRACR2B CRHR1 CRIP1 CRIPTO CRISP2 CRYBA2 CRYBG1 CSPG5 CTAGE1 CTDSP1 CTDSPL CTSG CXCL12 CXCR4 CYP1B1 CYP24A1 CYP26A1 CYP26B1 CYP2B6 CYP2S1 DBN1 DBX1 DCHS2 DDIT4L DDN DGCR6 DHRS3 DLK1 DLX1 DMRT1 DMRTA2 DNAAF5 DNAJC22 DNLZ DNMT3A DOC2A DOC2B DOK1 DOK7 DPP7 DPPA2 DPPA3 DPRX DPYSL5 DRD1 DRD4 DRGX DSP EBF1 ECEL1 EFCC1 EFEMP2 EFNA3 EFNA4 EFS EGR3 EML2 EMX1 EMX2 ENC1 ENTPD2 EOMES EPAS1 EPHA6 EPHX3 EPS8L2 ERVV-2 ESPN ESR1 ESRP1 ESRRG ESYT3 EVA1B EVA1C EVX2 EYA4 F2RL1 FABP5 FAM110C FAM163A FAM209B FAM43B FBLN1 FBN2 FBXL8 FCRL1 FERD3L FEZF2 FGF11 FGF12 FGFRL1 FHIP1A FLI1 FLNC FLOT1 FLT1 FLT3 FOLH1 FOXA2 FOXB1 FOXB2 FOXD3 FOXE1 FOXG1 FOXH1 FOXI2 FOXI3 FOXL1 FPR2 FUT4 FXYD5 FZD10 FZD2 FZD5 FZD7 GAL GALNT16 GALNT17 GALNT3 GALNT6 GALNT9 GATA2 GATA5 GATA6 GBX2 GC GCM2 GCNT2 GCNT7 GCSAML GDF6 GDNF GFI1 GGN GHSR GIP GJB2 GJD3 GK2 GLI2 GLT1D1 GLTPD2 GMPPA GMPR GNG3 GPER1 GPR153 GPR62 GRB7 GRM3 GSE1 GSX2 GUCY2D H1-0 H1-1 H2AC14 H2AC8 H2AJ H2BC10 H2BC13 H2BC14 H2BC18 H2BC3 H2BC8 H3C10 H3C12 H3C13 H3C3 H3C6 H3C8 H4C11 H4C6 HAND2 HAPLN3 HAS3 HBG1 HCN1 HCN4 HES2 HES3 HES5 HMGA1 HMX3 HNF1B HNRNPF HOXA1 HOXA9 HOXB3 HOXD1 HOXD3 HOXD9 HPCAL4 HRAS HS3ST3A1 HSPA2 HSPB6 HTR6 IDO1 IDO2 IER3 IFNL4 IGF2BP2 IHH IL11 IL17RA IL17REL IL36R INSRR IRF4 IRS1 IRX2 IRX4 ISL2 ISM1 ITGB2 ITPKA ITPKB IZUMO3 JAG2 KCNA3 KCNA4 KCNC4 KCNG3 KCNIP2 KCNIP3 KCNJ12 KCNQ4 KCNS3 KIAA1614 KIF12 KIF2B KIR2DL1 KIR2DL3 KIR2DL4 KIR2DS4 KIR3DL1 KIR3DL2 KL KLF2 KLF4 KLHDC7B KLHL35 KREMEN1 KRT19 KRT25 KRTAP12-4 KRTAP19-5 KRTAP6-2 L1TD1 LAIR2 LAMB1 LARGE2 LBX1 LBX2 LHX6 LILRA1 LILRA2 LILRB1 LILRB2 LILRB4 LIMD2 LIN28A LKAAEAR1 LMTK1 LMX1A LOXL1 LOXL2 LOXL3 LPAR2 LRAT LRBA LRRC10B LRRC3B LRRC56 LRRTM1 LSR LTBP2 LTBP4 LTK LVRN LY6H MAB21L2 MAFA MAFB MAGI1 MAL MAP1LC3A MAPK11 MARCHF11 MCF2L MDFI MDK MED16 MEGF8 MELTF MEOX2 MFAP2 MGARP MICA MLNR MMP15 MMP26 MN1 MOB3B MOCOS MROH2B MS4A14 MS4A3 MS4A7 MSX1 MT1G MT1H MTA3 MTFP1 MTUS2 MYO15B MYOCD MYOD1 MYRIP NAA11 NACA2 NAGS NANOG NANOGNB NAV1 NCAM2 NCR1 NEFM NEUROG1 NFE2L3 NGB NGEF NID2 NKX2-1 NKX2-2 NKX6-1 NLRP11 NLRP13 NLRP2 NLRP3 NLRP4 NLRP5 NLRP7 NNAT NODAL NOTUM NPAP1 NPAS2 NPBWR1 NPM2 NPR3 NPTX2 NR4A1 NR4A2 NR5A1 NRN1 NSD1 NTRK1 NXNL2 NXPH1 NXPH2 OBSCN OLFM1 ONECUT2 OOSP2 OPRL1 OR11A1 OR12D2 OR13C8 OR1G1 OR1M1 OR2Z1 OR3A2 OR4D6 OR4D9 OR51I2 OR52E8 OR5AC2 OR5D18 OR5M8 OR6K2 OR7C2 OR7D2 OR7G1 OR7G2 OR8H1 OR9G4 OSBPL9 OSR2 OTP OTX1 OTX2 OXTR PACSIN3 PAK1 PAPLN PATZ1 PAX6 PAX8 PAX9 PCDHA10 PCDHA13 PCDHA7 PCDHA8 PCDHB15 PCDHB6 PCDHGA10 PCDHGA11 PCDHGA12 PCDHGA5 PCDHGA6 PCDHGA7 PCDHGA8 PCDHGB3 PCDHGB4 PCDHGB5 PCDHGB6 PCDHGC4 PCED1B PCSK9 PDE4A PDE6B PDGFA PDGFB PDLIM2 PDPN PEAR1 PFKP PGGHG PGK2 PHOX2A PHOX2B PIEZO2 PIGZ PIP5KL1 PITX1 PIWIL4 PLEC PLEKHG5 PLIN2 PLPP2 PMP22 PNMA8B PNPLA2 PODN POM121L12 POTEC POTED POU3F1 POU4F1 PPM1N PPP1R3G PRDM12 PRDM14 PRDM16 PROB1 PROM1 PRPH PRR15 PRR18 PRRX1 PRRX2 PSG1 PSG11 PSG3 PSG4 PSG5 PSG6 PSG7 PSG8 PSG9 PTGER1 PTGER2 PTGER4 PTGR3 PTPRN2 PYDC1 PYY RAB11FIP3 RAB34 RAPGEF1 RARG RARRES2 RASD1 RASGRP2 RASSF10 RASSF5 RBFOX1 RBM20 RCN1 RFPL4A RFX4 RGMA RGS10 RGS12 RGS14 RGS19 RGS20 RGS9BP RILP RIN1 RIPK4 RIPOR1 RNASE12 RNF207 RPP25 RTN2 RTP5 RUNX3 S100A10 SACK1G SAMD11 SCGB3A1 SCUBE2 SECTM1 SEMA4C SEPTIN10 SEPTIN9 SFMBT2 SFRP1 SFRP2 SH3BP4 SHISA2 SHISA3 SHISA7 SHISA8 SHISA9 SIGLEC11 SIGLEC12 SIGLEC14 SIGLEC16 SIGLEC6 SIX1 SIX5 SKAP2 SKOR1 SKOR2 SLC13A5 SLC16A11 SLC16A3 SLC16A8 SLC18A3 SLC19A1 SLC25A10 SLC2A14 SLC35D3 SLC39A12 SLC4A11 SLC4A8 SLC6A4 SLC9A3 SLIT3 SMIM1 SMOC2 SMTNL2 SOCS3 SORBS3 SOWAHA SOWAHC SOX10 SOX17 SOX18 SOX7 SP8 SP9 SPHKAP SPIRE1 SPMIP6 SPON2 SPRY4 SPTBN1 SRD5A2 SREBF1 SRRM3 SSBP2 SSH3 SSTR4 ST6GAL1 ST6GALNAC2 ST8SIA2 STAC2 STC2 STK3 STXBP2 SVIL SYT6 TAC1 TACSTD2 TAF1L TAFA4 TARM1 TAS1R3 TBCD TBR1 TBX1 TBX2 TBX20 TBXT TCEA3 TCF7 TCF7L1 TDRP TEAD3 TEKT5 TERT TEX101 TFAP2A TFAP2E TFCP2 THBD TLNRD1 TLX2 TMC8 TMEM102 TMEM121B TMEM132C TMEM132D TMEM176A TMEM176B TMEM179 TMEM200B TMPRSS2 TNFRSF10D TNFSF14 TOR4A TOX2 TP73 TPK1 TRADD TRH TRIL TRIM22 TRIM34 TRIM5 TRIM6 TRIM72 TRIML1 TRIML2 TRPM2 TTC34 TTI2 TTLL10 TUBA3C TUBA4B TUSC1 UAP1L1 UCN UCP2 UGT3A1 ULBP1 UNC5D UNC93B1 VAV1 VAX1 VMO1 VPS37B VSTM1 VSTM2L VSX1 VSX2 WDR72 WDR97 WFDC2 WHRN WNK2 WNT10A WNT10B WNT11 WNT16 WNT2B WNT3 WNT5A WNT6 WNT7B WT1 WWTR1 YBX2 ZAR1 ZBTB42 ZFP36L1 ZFP64 ZIC1 ZIC4 ZIM3 ZMIZ1 ZMYM2 ZNF141 ZNF273 ZNF492 ZNF516 ZNF580 ZNF710 ZNF716 ZNF732 ZNF735 ZPBP2 ZSCAN10
Column: vdae023_suppl_supplementary_table_s3.xlsx-Top_1000_Genes_By_JSD-DIPG-694

Genes (809): ABCA3 ABCA7 ABCC9 ABHD17A ABR ACP4 ACSF3 ACTA1 ADAM12 ADAM33 ADAMTS13 ADAMTS15 ADAMTS20 ADAMTS5 ADAMTSL3 ADCY1 ADGRA2 ADGRD2 ADGRG1 ADM2 ADRA1A ADRA2A ADRA2B ADRA2C ADRB1 AGAP3 AJM1 AKR1C4 ALDH1A2 ALDH1A3 ALOX12 ALX3 ALX4 AMIGO3 AMN AMPD3 ANHX ANKRD27 ANKRD30A ANKRD33B ANKRD63 ANKRD9 ANXA2 ANXA2R AP1G2 APBB1IP APCDD1L ARC ARL9 ARPC1B ARSJ ASCL2 ATP8B1 ATP9B BAGE BAGE3 BAIAP3 BARX1 BCL6B BEAN1 BEGAIN BHLHE23 BIK BOLL BRF2 BSCL2 C17orf107 C1QL2 C1QL3 C1QL4 C2CD4B C5orf52 CA4 CACNA1B CASP10 CASR CATSPERZ CAVIN3 CBY3 CCDC166 CCDC8 CCDC85C CCDC88B CCNI2 CD1B CD248 CDC50B CDCP1 CDH3 CDX2 CDYL CEBPA CELF4 CELSR3 CERKL CGB7 CGB8 CHAT CHRD CHRNB1 CHRND CHTOP CIDEA CILP2 CLASRP CLDN10 CLDN11 CLDN23 CLDN3 CLDN5 CLDN7 CLDN9 CLEC14A CLEC4G CLIC1 CLIC6 CNIH2 CNIH3 CNN2 CNR1 COL14A1 COL18A1 COL24A1 COLEC11 COLEC12 COPG1 CORO6 CPEB1 CPT1A CPT1B CPT1C CPXM2 CRABP1 CRACR2B CRB3 CRIP1 CRIPTO CRTC1 CRYBA2 CRYBG1 CTHRC1 CTSW CTSZ CXCL12 CXCR4 CYGB CYP1B1 CYP26A1 CYP26B1 CYP26C1 CYP2D6 CYP4V2 DCAF8 DCHS2 DDN DENND1C DIO3 DLK1 DLX4 DMRT1 DNAJC28 DNASE1L2 DNLZ DOC2B DPPA2 DPRX DRC9 DRD1 DRD4 DRGX DUOX1 DUOX2 DUOXA1 DUOXA2 DUSP2 DUSP4 DYNC2I1 EBF1 ECEL1 ECRG4 EFCC1 EFHD1 EIF3G ELL3 ENTPD2 EOMES EPCAM EPHX3 EPS8L2 ERVMER34-1 ESAM ESRP1 ESRRG ESYT3 EVA1B EVA1C EVX1 F2RL1 FABP5 FAM163A FAM217B FBF1 FBLN7 FBXL16 FBXO41 FBXW9 FCRL1 FERD3L FEV FGF12 FGF17 FGF19 FGF4 FGF8 FLI1 FLNC FOXA2 FOXE1 FOXE3 FOXF1 FOXF2 FOXH1 FOXI2 FOXI3 FREY1 FRMD4A FUT4 FZD10 FZD2 FZD5 FZD7 GABRA4 GAD2 GAL GALNT16 GALNT17 GALNT6 GALR3 GAS6 GATA2 GATA3 GATA5 GBX2 GCGR GCM2 GCNT2 GCSAML GDF7 GDNF GFRA1 GFRA2 GFY GGN GHSR GJB2 GJB6 GJD3 GLI2 GLIS1 GNG3 GON4L GP5 GPER1 GPR25 GPR37 GPR62 GRB7 GREM1 GRHL2 GSC2 GSX2 GTF3C5 H1-1 H2AC16 H2AJ H3C6 HBA1 HCAR1 HCK HES2 HES4 HFE HHEX HLA-G HLX HNF1B HNF4G HNRNPF HOXA1 HOXA10 HOXA2 HOXB1 HOXB3 HOXC5 HOXC6 HOXD1 HOXD3 HOXD4 HPDL HPSE2 HRAS HS3ST3A1 HSF4 HSPA2 HTR1B HTRA4 ICAM5 IER3 IFNL4 IGF2 IGF2BP3 IGFBPL1 IHH IL17REL IL36R INPP5F IRF4 IRF7 IRX3 IRX4 IRX5 ISLR2 ISM1 ITPKA ITPR3 ITPRIPL2 KANK3 KAZALD1 KBTBD13 KCNA7 KCNC1 KCNG1 KCNG3 KCNJ12 KCNJ3 KCNK17 KCNS3 KDM2B KIF12 KIR2DL3 KIR3DL1 KIR3DL2 KIR3DL3 KL KLF2 KLF4 KLHDC7B KLHL12 KREMEN1 KRT19 KRT7 L1TD1 L3MBTL1 LAIR1 LAIR2 LAMB1 LARGE2 LBX1 LBX2 LCN8 LDLRAD4 LEF1 LFNG LHX2 LHX3 LHX6 LILRA1 LILRA2 LILRB1 LILRB4 LIME1 LIN28A LMTK1 LRBA LRRC10B LRRC14B LRRC34 LRRC38 LRRC3B LRRC56 LRRC71 LTBP2 LTBP4 LTK LVRN MAB21L2 MAFK MAGI1 MAL MAMDC2 MAP1LC3A MAPK11 MATN4 MBP MCF2L MCTS2 MDFI MED16 MEGF8 MEIOC MEIS3 MELTF MKX MLC1 MLNR MN1 MOCOS MOV10L1 MROH2B MRPL43 MRPL45 MRPS17 MS4A3 MT1E MT1G MT1H MTA3 MTMR9 MTO1 MTUS2 MYBBP1A MYO1F MYOD1 MYRIP NAGS NBEA NDUFAF1 NDUFS6 NEUROD1 NEUROG1 NFATC2 NFIX NGB NHLH2 NIBAN3 NKX1-2 NKX2-5 NKX2-6 NKX2-8 NKX3-2 NKX6-2 NLRP11 NLRP13 NLRP3 NLRP4 NLRP5 NLRP7 NNAT NODAL NPM2 NPR3 NR2E1 NR4A2 NR5A1 NSD1 NTSR1 NUBPL NUMBL NXNL2 NXPH1 OOSP2 OR1G1 OR1M1 OR2C3 OR2G3 OR2T11 OR2T8 OR2Z1 OR4D6 OR5AP2 OR5M1 OR5M8 OR6F1 OR6K2 OR7D2 OR7G1 OR7G2 OR8H1 OR8K3 OR9G4 OR9G9 OTOP2 OTX1 OVOL1 OXCT2 OXTR PAK6 PAQR4 PAQR6 PAX5 PAX6 PAX8 PCBP3 PCDH8 PCDHA10 PCDHA12 PCDHA13 PCDHA3 PCDHA4 PCDHA5 PCDHA6 PCDHA7 PCDHA8 PCDHA9 PCDHB6 PCDHGA10 PCDHGA11 PCDHGA12 PCDHGA5 PCDHGA6 PCDHGA7 PCDHGA8 PCDHGA9 PCDHGB3 PCDHGB4 PCDHGB5 PCDHGB6 PCDHGB7 PCDHGC3 PCDHGC4 PCSK9 PDGFA PDGFB PDGFRB PDPN PEAR1 PEX19 PFN3 PHF19 PHLDA2 PHOX2A PHOX2B PIGZ PIK3R5 PIP5KL1 PIWIL4 PKN3 PLD6 PLEC PLEKHA7 PLEKHG5 PLIN2 PNPLA2 POLR2E POU4F2 PPM1N PPP1R3D PPP1R3G PRAME PRDM12 PRDM14 PRDM16 PRDM9 PRELID3B PRKCH PROB1 PROCA1 PRPH PRR15 PRR18 PRRX1 PRRX2 PRSS16 PSD PSG1 PSG11 PSG3 PSG4 PSG5 PSG6 PSG7 PSG8 PSG9 PSMG3 PTGER2 PTGER4 PTPRN2 PYDC1 PYY QRFP RAB34 RAB37 RABL6 RADIL RAET1G RASGEF1A RASGRF2 RASL10A RASL12 RASSF10 RAX RBM20 RBM46 RBP7 RCN1 RET REXO1 RFPL2 RFPL4A RFX4 RGL3 RGMA RGS12 RGS20 RGS9BP RILP RIN1 RIN3 RIPK4 RIPPLY3 RNF166 RNF207 RNH1 RPP25 RPS7 RTKN RTP5 RUNX2 RUNX3 RUSC1 S100A10 S100A13 S1PR4 SACK1F SACK1G SACK1H SAMD11 SATB2 SCGB3A1 SEMA4C SEPTIN10 SEPTIN9 SERF2 SERPINB9 SFMBT2 SFRP2 SHE SHISA3 SHISA6 SHISA8 SIGLEC6 SIX2 SIX3 SKOR1 SLC10A4 SLC13A5 SLC16A11 SLC16A3 SLC16A5 SLC17A7 SLC18A3 SLC22A31 SLC24A4 SLC25A44 SLC26A5 SLC35D3 SLC4A11 SLC4A8 SLC5A5 SLC6A3 SLC6A4 SLC9A3 SLFN12L SLFN13 SLU7 SMIM24 SMTNL2 SNAPC2 SNTG2 SOCS3 SOWAHA SOWAHB SOWAHC SOX18 SOX30 SOX7 SP5 SP6 SP9 SPINT2 SPMIP6 SPOCK2 SPON2 SPTBN1 SRD5A2 ST6GALNAC2 STAG3 STXBP2 SYCP1 SYNGR3 SYT14 SYT15 SYT6 TACSTD2 TAFA4 TAGLN2 TAL1 TAS1R3 TBC1D9B TBCD TBX1 TBX2 TBX4 TBXT TC2N TCEA3 TCF7 TCF7L2 TDRD10 TDRD5 TEC TENM3 TENT5A TERT TEX101 TFAP2C TGFBR3L THBD TIGD3 TLE5 TLR2 TLX1 TLX2 TLX3 TMC4 TMC6 TMEM176A TMEM176B TMEM190 TMEM200B TMEM204 TMEM37 TMPRSS2 TNFRSF17 TNFSF14 TOR4A TOX2 TP73 TPBG TPD52L1 TRADD TRH TRIL TRIM5 TRIM58 TRIM71 TRIM72 TRIML1 TRPV5 TSACC TSPEAR TTLL10 TWIST2 TWNK TXNRD1 UAP1L1 UBXN6 ULBP2 UNC5D UNKL USH1G UTF1 VAV1 VENTX VMO1 VPS28 VSIG2 VSTM1 VSX1 WDR97 WFIKKN1 WHRN WNK2 WNK4 WNT10A WNT10B WNT11 WNT2B WNT3 WNT3A WNT5A WNT6 WRAP73 WT1 WWTR1 ZAR1 ZC3H3 ZFAND2A ZFP42 ZFP64 ZIC1 ZIC2 ZIC4 ZNF229 ZNF257 ZNF276 ZNF532 ZNF534 ZNF556 ZNF560 ZNF728 ZNF729 ZNF732 ZNF735 ZNF77 ZSCAN10 ZSCAN18 ZSCAN5B ZYG11A
Column: vdae023_suppl_supplementary_table_s3.xlsx-Top_1000_Genes_By_JSD-DIPG-695

Genes (867): A4GALT ABCA7 ABCC9 ABO ABR ACSF2 ACTA1 ACTR3C ACTR6 ACVR2A ADAM12 ADAM33 ADAMTS13 ADAMTS15 ADAMTS20 ADAMTS5 ADAMTSL3 ADCY8 ADCYAP1 ADGRA1 ADGRA2 ADGRB1 ADGRD2 ADGRG1 ADM ADORA2A ADPRHL1 ADRA1A ADRA2B ADRA2C ADRB1 AGAP3 AHRR AJM1 AJUBA ALDH1A2 ALDH1A3 ALOX12 ALX1 ALX3 ALX4 AMIGO3 ANHX ANK1 ANKRD27 ANKRD30BL ANKRD53 ANKRD63 ANXA11 ANXA2 ANXA2R APBB1 AQP1 AQP12B AQP5 ARC ARHGAP29 ARHGAP9 ARHGEF17 ARSI ATOH1 ATP2C2 ATP8B1 ATP9B ATXN7L1 AXIN2 B4GALNT2 BAG3 BAIAP2L1 BARHL1 BARHL2 BARX2 BCL2L11 BCL6B BEAN1 BEGAIN BEST2 BHLHA9 BMP3 BMP4 BMP7 BMP8A BNC1 BNC2 BOLL C16orf86 C17orf107 C1QL2 C1QL4 C2CD4B CABP7 CACNA1B CAMKK1 CAST CATSPERZ CAVIN1 CAVIN3 CBLN2 CBLN3 CBX4 CCDC163 CCDC8 CCNA1 CCNI2 CCNO CD14 CD7 CD8A CDC50B CDH12 CDH3 CDHR5 CDKN2A CDX2 CDYL CEBPA CELF4 CEP104 CEP170B CERKL CFB CGB8 CH25H CHAT CHRD CHRNB1 CIDEA CLDN11 CLDN5 CLDN7 CLDN9 CLEC14A CLIC1 CLIC6 CNIH3 COCH COL12A1 COL14A1 COL1A2 COL23A1 COL24A1 COL25A1 CORO6 COX7A1 COXFA4L2 CPEB1 CPNE5 CPNE8 CPT1A CPT1C CRABP1 CRACDL CRACR2B CRIP1 CRIPTO CRYBA2 CRYBG1 CTDSP1 CXCL12 CXCL16 CXCR4 CYB561 CYB5R2 CYBA CYP1B1 CYP26A1 CYP26B1 CYP26C1 CYSRT1 DAO DBX1 DBX2 DCHS2 DDN DENND1C DFFB DGCR6 DIP2C DKK2 DLK1 DLX1 DLX5 DLX6 DMRT1 DMRT2 DMRT3 DMRTA2 DNAAF5 DNAJC22 DNASE1L2 DNLZ DOC2A DOC2B DOK7 DPP7 DRAXIN DRD1 DRD4 DRD5 DSP DUSP2 DYNC2I2 DYSF EBF2 ECRG4 EFHD1 EFNB2 EIF4E3 ELFN2 EML2 EMX2 ENC1 ENKD1 EOMES EPHA10 EPHB4 EPHX3 EPS8L2 ESAM ESPN ESRP1 ESRP2 ESRRG ESYT3 EVA1B EVC2 EVX1 EVX2 EYA4 EZR F2RL1 FABP5 FAM163A FAM181A FAM217B FAM43B FAM50B FBXL8 FCRL1 FERD3L FEZF1 FEZF2 FGF17 FLI1 FLNC FLOT1 FLT1 FNDC10 FOXA1 FOXA2 FOXB1 FOXB2 FOXC2 FOXD3 FOXE1 FOXG1 FOXH1 FOXI2 FOXI3 FOXJ1 FOXL1 FOXQ1 FRAT1 FRZB FSCN2 FUT4 FXYD7 FZD10 FZD2 FZD5 FZD7 FZD8 GAD1 GAD2 GAK GAL GALNT17 GALNT3 GALNT6 GALR3 GAS7 GATA3 GATA6 GBX2 GCM2 GDNF GFI1 GFRA2 GHSR GIP GJB2 GJB6 GJD3 GLI2 GLTPD2 GMPPA GNA14 GON4L GP5 GPR157 GPR25 GPR27 GPR37 GPRC5C GPRIN2 GRB7 GRHL2 GRIN2A GSC GSE1 GSN GSX2 GUCY2D H1-0 H1-1 H2AC14 H2AC16 H2AJ H2BC13 H2BC14 H2BC18 H2BC3 H3C10 H3C13 H3C3 H3C6 H4C6 HAND1 HAND2 HCAR1 HCN4 HES3 HES5 HEY2 HLF HLX HMX2 HNF1B HNRNPF HOXA1 HOXA10 HOXA2 HOXA4 HOXA5 HOXA7 HOXA9 HOXB1 HOXB2 HOXB3 HOXB4 HOXB8 HOXC10 HOXC13 HOXD1 HOXD12 HOXD3 HOXD4 HOXD8 HOXD9 HPCAL1 HPDL HPSE2 HRAS HS3ST3A1 HS3ST3B1 HSD11B2 HSF4 HSPA2 HTR1A HYLS1 IER3 IGDCC3 IGDCC4 IGF2BP1 IGFBPL1 IL36R INPP5F IRF4 IRF5 IRF7 IRX4 ISL1 ISL2 ISM1 ISM2 ITGB2 IZUMO1 JAG2 JUP KASH5 KAZALD1 KCNA3 KCNA4 KCNA5 KCNA7 KCNG3 KCNH3 KCNIP2 KCNJ12 KCNJ3 KCNK9 KCNN1 KCNS3 KCTD1 KCTD14 KDM2B KHNYN KIF12 KIR3DL1 KL KLF11 KLF2 KLF4 KLHL35 KLK1 KLK3 KLRG2 KREMEN1 KRT19 KRT7 KRTAP10-8 KYAT3 L1TD1 L3MBTL1 LAIR1 LAIR2 LAMB1 LARGE2 LBX1 LBX2 LDLRAD4 LEF1 LFNG LGALS3 LHX1 LHX6 LHX8 LHX9 LILRA2 LILRB1 LILRB2 LILRB5 LIMD1 LIMD2 LINGO2 LKAAEAR1 LMTK1 LMX1A LOXL2 LPAR1 LPAR2 LRAT LRBA LRRC10B LRRC3B LRRC56 LRRTM1 LTBP2 MAB21L2 MAD2L2 MAFB MAFK MAL MAMDC2 MAP3K8 MATN4 MCF2L MDFI MED16 MEGF10 MEOX2 METTL24 MFAP2 MGA MGARP MISP MKX MLLT6 MLNR MMACHC MMP25 MN1 MOB2 MOCOS MOV10L1 MRC2 MS4A3 MSC MSX1 MT1G MT1H MTA3 MYL12A MYO15B MYO1C MYOD1 MYRIP MYT1 NBEA NDUFS6 NEFL NEFM NELL1 NEUROD1 NGEF NHERF1 NKX2-1 NKX2-3 NKX2-5 NKX2-6 NKX2-8 NKX6-2 NLRP7 NNAT NODAL NOS1 NOTUM NPAS1 NPAS2 NPBWR1 NPM1 NPM2 NPR3 NPTX2 NPY NR2E1 NR2F6 NR3C1 NR4A2 NR5A1 NR5A2 NRN1 NXNL2 ODAD1 OLFM1 OLIG3 ONECUT2 OPLAH OPRL1 OR1G1 OR2Y1 OR7G1 OSBPL9 OSR2 OTP OTX1 OTX2 OXTR PAPLN PAQR4 PAX1 PAX3 PAX6 PAX7 PAX8 PAX9 PBX4 PCBP3 PCDHA10 PCDHA13 PCDHA3 PCDHA4 PCDHA5 PCDHA6 PCDHA7 PCDHA8 PCDHA9 PCDHAC1 PCDHB11 PCDHB12 PCDHB15 PCDHB3 PCDHB4 PCDHB6 PCDHGA10 PCDHGA11 PCDHGA12 PCDHGA2 PCDHGA3 PCDHGA5 PCDHGA6 PCDHGA7 PCDHGA8 PCDHGA9 PCDHGB1 PCDHGB3 PCDHGB4 PCDHGB5 PCDHGB6 PCDHGB7 PCDHGC3 PCDHGC4 PCSK6 PCSK9 PDGFA PDGFB PDLIM2 PDLIM4 PDPN PDX1 PEAK3 PEAR1 PENK PER1 PHOX2A PHOX2B PIEZO2 PIGZ PIP5KL1 PITX1 PITX2 PIWIL4 PLEC PLEKHA2 PLEKHA7 PLEKHF1 PLEKHG5 PLIN2 PLLP PLVAP PMP22 PNMA8B PNMT PNPLA2 POLR2E POM121L2 POU4F2 POU4F3 PPP1R3D PRAC2 PRAP1 PRDM12 PRDM13 PRDM14 PRDM16 PRDM6 PRKCH PRKCZ PROB1 PROCA1 PROP1 PRPH PRR15 PRRX2 PRSS16 PSG8 PTGER1 PTGER3 PTGER4 PTGR3 PTTG1IP RAB11FIP1 RAB11FIP4 RAB34 RARG RARRES2 RASGEF1C RASGRP2 RASIP1 RASL10A RASSF10 RAX RBMXL1 RBPJL RCAN3 RCN1 RFPL2 RFX4 RGS10 RGS12 RGS9BP RILP RIPK4 RIPOR1 RIPPLY3 RNF207 RNF224 ROBO3 ROR2 RPP25 RPRML RRBP1 RSPO2 RTKN RTP5 RUNX2 RUNX3 RUSC1 RXFP3 RXRA S100A10 SACK1F SACK1G SAMD11 SARDH SATB2 SECTM1 SEMA4C SEPTIN10 SEPTIN9 SERPINB9 SFMBT2 SFRP1 SGPP2 SHH SHISA2 SHISA3 SHISA6 SHISA7 SHISA8 SHOX2 SIGLEC11 SIGLEC16 SIM1 SIM2 SIX1 SIX2 SIX6 SKOR1 SKOR2 SLC10A4 SLC13A5 SLC16A11 SLC16A12 SLC16A3 SLC18A3 SLC19A1 SLC25A10 SLC25A25 SLC27A1 SLC32A1 SLC34A3 SLC35D3 SLC35F3 SLC40A1 SLC4A11 SLC4A2 SLC4A8 SLC67A1 SLC6A4 SLFN12L SLFN13 SLIT1 SLIT3 SMIM1 SNAPC2 SNTG2 SOCS1 SOCS3 SOWAHA SOWAHC SOX10 SOX14 SOX17 SOX7 SP8 SPHKAP SPIRE1 SPMIP6 SPON2 SPTBN1 SRCIN1 SRD5A2 SSH1 SSTR1 ST6GALNAC2 ST8SIA2 STAG3 STK3 STXBP2 SYNJ2 SYT6 TAC1 TACSTD2 TAFA4 TAL1 TAS1R3 TBC1D24 TBR1 TBX1 TBX15 TBX2 TBX20 TBX3 TBX4 TBX5 TBXT TCF24 TCF7 TCF7L1 TCF7L2 TEAD3 TESMIN TEX101 TFAP2A TFAP2C TGFBR3L THBD TIGD3 TLE5 TLX2 TLX3 TMC4 TMEM102 TMEM176A TMEM176B TMEM190 TMEM200B TMEM37 TNFSF14 TOR4A TOX2 TP73 TPBG TRADD TRH TRIL TRIM58 TRPM2 TTC12 TTC34 TTLL10 TTYH2 TUBA4A TUBA4B TUBB6 UAP1L1 UCN ULBP1 UNCX VAX1 VGLL2 VMO1 VPS37B VSIG2 VSTM2L VSX1 VSX2 WDR97 WFDC2 WHRN WNK4 WNT10A WNT10B WNT11 WNT16 WNT2B WNT3 WNT5A WNT6 WNT7B WRAP73 WT1 WWTR1 ZBTB42 ZFHX4 ZFP42 ZFP64 ZIC1 ZIC2 ZIC4 ZMYND15 ZNF257 ZNF276 ZNF710 ZPBP2 ZYG11A
Column: vdae023_suppl_supplementary_table_s3.xlsx-Top_1000_Genes_By_JSD-DIPG-717

Genes (849): ABCC9 ABHD17A ABR ACKR3 ACP4 ACSF2 ACTA1 ADAM33 ADAM8 ADAMTS13 ADAMTS5 ADCY3 ADCY4 ADCY9 ADGRA2 ADGRD2 ADGRE3 ADGRG1 ADH5 ADIRF ADM5 ADORA2A ADPRHL1 ADRA1A ADRA2A AGAP2 AGAP3 AIRE AJM1 AKAP8 AKT2 ALDH1L1 AMIGO3 AMPD3 ANAPC16 ANKRD24 ANKRD30BL ANKRD33B ANKRD54 ANKRD63 ANXA2 ANXA2R AP3M2 APBA2 APBB1 APBB1IP AQP1 ARC ARHGAP45 ARHGAP9 ARHGEF25 ARMH4 ARPC1B ARSI ARSJ ARTN ASCC1 ASIC4 ASS1 ATG16L2 ATP11A ATP4A ATP8B1 AVP AXIN2 AZU1 B3GNT9 B4GALNT2 B4GALNT4 BAGE BAGE3 BARHL1 BCAR1 BEST2 BLK BMP3 BMP8A BOC BOLL BSCL2 BSG BST2 C10orf67 C11orf21 C13orf42 C1QL4 C1orf94 C5AR2 CACNA1B CALN1 CAMKK1 CAPN11 CASP10 CATSPERZ CAVIN3 CBFA2T3 CBX4 CBX8 CCDC166 CCDC17 CCDC60 CCDC8 CCDC82 CCDC88B CCM2L CCNI2 CCNO CCT8L2 CD14 CD151 CD248 CD300LF CD33 CD37 CD72 CDC123 CDH3 CDH7 CEACAM21 CFD CFTR CHAT CHRD CHRNB4 CHTF18 CHTOP CIDEA CISD2 CKM CLDN10 CLDN11 CLDN15 CLDN23 CLDN5 CLDN9 CLEC14A CLIC6 CLPB CMTM6 CNDP2 CNIH3 CNMD CNR1 COL12A1 COL18A1 COL24A1 COL9A3 COLEC11 COPE CORO6 COX15 CPNE7 CPNE8 CPT1A CPT1C CRACR2B CRB3 CREM CRIPTO CRK CRTC1 CRYBA2 CSDC2 CTDP1 CTDSP1 CTSG CTSZ CUTC CXCL12 CXCR4 CYBA CYP1B1 CYP26B1 CYP2B6 CYP2D6 CYREN CYSRT1 DAGLB DAXX DCHS2 DDAH2 DDX49 DDX60L DENND1C DES DHRS7B DIO3 DIP2C DLK1 DMRTC2 DNAAF5 DNAH10 DNAJC22 DNAJC28 DNASE1L2 DND1 DNLZ DOCK1 DOCK8 DRAXIN DRC9 DRD4 DRD5 DUSP22 DUSP4 DYNC2I2 DYNLRB1 E2F6 ECEL1 EDN2 EFS EGR3 ELANE ELFN2 ELOVL7 EML2 ENC1 ENTPD2 EOMES EP400 EPCAM EPHX3 ERVMER34-1 ESAM ESRP2 ESRRG ESYT3 EVA1B EXOC3L2 EXOSC2 EZR FABP5 FAM163A FAM167A FAM181A FAM217B FAM78A FANCA FBLN7 FBXO41 FBXW9 FCER2 FERD3L FERMT3 FGF11 FGF12 FGFR3 FIS1 FLNC FLOT1 FLT1 FN3K FOXD4L1 FOXG1 FOXI2 FPR2 FRMD4A FSCN2 FUT6 FZD10 FZD2 FZD5 GAK GAL GALNT3 GALNT6 GALR3 GAREM2 GAS6 GCM2 GDF6 GFI1 GFRA2 GGN GIP GJD3 GLI2 GLTPD2 GMPPA GNA15 GNG3 GON4L GP5 GPER1 GPR146 GPR25 GPR32 GPR62 GRAMD4 GRB7 GRHL2 GRM6 GSE1 GTF3A GTF3C5 GUCY2D H1-0 H1-1 H2AC16 H2BC10 H2BC13 H2BC3 H3C1 H3C10 H3C3 H3C6 H3C8 H4C6 HAAO HAND2 HCAR1 HES3 HFE HLA-G HLX HMX1 HNF1B HNF4G HOOK1 HOXA1 HOXA2 HOXA4 HOXA5 HOXB1 HOXB3 HOXB6 HOXD3 HPDL HPS4 HRAS HSD17B1 HSF4 HSPA2 HTRA4 HYLS1 IBA57 IER3 IFI16 IFIH1 IFNGR2 IFNL4 IFT80 IGDCC3 IGFBPL1 IL17REL IL36R INPP5F INPP5J INSRR IRF7 IRF9 ISG15 ITGA8 ITGAL ITGB2 ITPRIPL2 JAML JMJD8 JUP KALRN KATNIP KAZALD1 KBTBD12 KBTBD13 KCNA3 KCNA5 KCNA7 KCNC1 KCND2 KCNG3 KCNIP1 KCNJ15 KCNJ3 KCTD1 KDM2A KIAA1614 KIRREL1 KL KLF2 KLF4 KLHL12 KLHL36 KLK1 KLK11 KLK3 KLK8 KREMEN1 KRT25 KRT27 KRT38 KRT7 KRT9 KRTAP17-1 KRTAP9-2 KYAT3 L1TD1 LAIR1 LAIR2 LAMB1 LAMTOR4 LARGE2 LBX2 LDHA LDLRAD4 LEUTX LHX6 LILRA1 LILRA2 LILRA4 LILRB1 LILRB2 LILRB5 LIMD2 LMTK1 LPAR5 LRAT LRBA LRRC14B LRRC3B LRRC56 LTB4R LTBP2 LTBP4 LVRN LY6G5C LY6H LZTS2 MAB21L2 MAD2L2 MAFB MAFK MAGI1 MAGOHB MAL MALL MAMDC2 MAP1LC3A MARCHF8 MATCAP1 MATN4 MCF2L MCTP2 MDFI MDM4 MED16 MEDAG MEFV MELTF METTL21A METTL24 METTL27 MFF MGARP MICB MLNR MMEL1 MN1 MOCOS MOV10L1 MPDU1 MS4A3 MT1G MTA2 MTA3 MTCL2 MTMR9 MTO1 MYO15B MYO1F MYO1G MYRIP NACA2 NADK NAT8 NBEA NCAM2 NEUROG1 NIBAN3 NKX2-2 NKX6-2 NLRP13 NLRP3 NLRP4 NLRP7 NOC2L NODAL NOTUM NPM2 NPTX2 NPY2R NR4A2 NR5A1 NRG1 NTRK1 NXNL1 NXNL2 NXPH1 ODAD1 OR10G2 OR1G1 OR1I1 OR1M1 OR2V2 OR2Y1 OR7D2 OR7G1 OR7G2 OTX1 OTX2 OXTR P2RX1 PACSIN1 PARP14 PARVB PARVG PAX3 PAX5 PAX6 PAX7 PAX8 PCBP3 PCDH8 PCDHA10 PCDHA12 PCDHA13 PCDHA3 PCDHA5 PCDHA6 PCDHA7 PCDHA8 PCDHB3 PCDHGA10 PCDHGA11 PCDHGA2 PCDHGA5 PCDHGA6 PCDHGA7 PCDHGA8 PCDHGB3 PCDHGB4 PCDHGB5 PCDHGB6 PCDHGC4 PCSK9 PDE4D PDGFA PDGFB PDGFRA PDGFRB PDLIM4 PDPN PEAR1 PER3 PFKP PFN3 PHOX2A PHOX2B PIGZ PIP5KL1 PKDREJ PKMYT1 PLEC PLEKHG5 PLIN2 PLK5 PLXNB2 PNMA8B PNMT PNOC PNPLA2 PNPLA7 POLH POLR2E POLR3C POU4F2 PPAN PPAN-P2RY11 PPP1R14A PPP1R1B PPP1R3G PRAM1 PRAME PRAP1 PRDM1 PRDM8 PRELID3B PRKCZ PROB1 PROCA1 PROP1 PRPH PRR15 PRR18 PRRT1 PRRX2 PRSS27 PRSS3 PRTN3 PSD PSMD12 PSMG3 PTGER1 PTGER4 PTPN6 PTPRN2 PTX4 PYCARD PYY RAB32 RAB34 RABL6 RADIL RAP1GAP2 RAPGEF1 RARRES2 RASA3 RASGEF1C RASL12 RAVER1 RBM46 RBMXL1 RCAN3 RCN1 REXO1 RFX4 RFX8 RGS12 RGS20 RIN1 RIN3 RIPK4 RIPOR2 RNASE2 RNASE3 RNF115 RNF149 RNF166 RNF207 RNF224 RNH1 ROBO3 RPL23A RPL26 RPL32 RPL35A RPL6 RPL7L1 RPP25 RPRML RPS10 RPS10-NUDT3 RPS13 RPS15 RPS24 RPS7 RPUSD1 RRBP1 RSPH9 RTKN RTP5 RUBCNL RUNX3 RUSC1 RXRA S100A10 S100A13 S100A8 S1PR4 SACK1E SACK1F SACK1H SAMD11 SCGB3A1 SCN4B SECTM1 SEMA4C SEPTIN10 SEPTIN9 SFMBT2 SFRP2 SHH SHISA3 SHISA7 SIGLEC10 SIGLEC11 SIGLEC7 SIGLEC9 SIRPB2 SKAP2 SKOR1 SLC16A11 SLC16A8 SLC18A3 SLC19A1 SLC25A10 SLC25A2 SLC25A25 SLC34A3 SLC35D3 SLC4A2 SLC4A8 SLC6A16 SLC6A4 SLC9A3 SLFN12 SNAI1 SNAPC2 SOWAHA SOWAHC SOX10 SOX18 SOX30 SP100 SP9 SPHKAP SPMIP6 SPN SPNS2 SPOCD1 SPON2 SREBF1 STAT1 STK25 STXBP2 SULT2A1 SYNE4 SYNGR3 SYT6 TAC1 TACSTD2 TAFA4 TAGLN2 TARS1 TAS1R3 TBC1D16 TBC1D24 TBC1D9B TBXT TCEA3 TCF4 TCF7L2 TCHH TEAD3 TEKT4 TENM3 TENT5B TESMIN TEX101 TEX261 TFAP2C TFAP2E TGFB3 TGFBR3L TGOLN2 TIGD3 TIMP2 TJP3 TLE2 TLE5 TLX2 TMC6 TMEM121B TMEM176A TMEM176B TMEM200B TMEM37 TNF TNFRSF10A TNFSF14 TOR4A TP73 TPCN1 TPPP3 TRADD TRAPPC10 TRIL TRIM14 TRIM17 TRIM43B TRIM59 TRIM72 TRPM2 TSACC TSPAN32 TTC34 TTLL10 TUBB6 TXNDC11 UAP1L1 UBAC1 UBB UBE2D3 UBXN6 UCN UHRF2 ULBP1 UPK1A UPP1 USHBP1 USP18 UTP25 UTS2R VAV1 VAX1 VHL VPS37B VPS9D1 VSIG2 VSTM1 VSX1 VWA1 WFIKKN1 WFIKKN2 WHR1 WNK4 WNT10A WNT10B WNT11 WNT2B WNT3 WNT5A WNT7B WRAP73 WWTR1 XAF1 XPO5 XPO7 ZAP70 ZAR1 ZBTB18 ZBTB42 ZBTB46 ZFP64 ZIC1 ZIC4 ZKSCAN5 ZMYM2 ZNF14 ZNF276 ZNF438 ZNF560 ZNF587 ZNF587B ZNF668 ZNF710 ZNF77 ZNF844 ZPBP2 ZSCAN10
Column: vdae023_suppl_supplementary_table_s3.xlsx-Top_1000_Genes_By_JSD-DIPG-718

Genes (767): A2ML1 ABHD17A ABO ACBD3 ACER1 ACP4 ACTA1 ACY3 ADAMTS13 ADCY3 ADRA1A AGAP3 AGO1 AJM1 AKNAD1 ALDH1A2 ALDH3B2 ALOX12 ALOX12B ALPI AMIGO3 ANAPC16 ANHX ANK1 ANKRD24 ANKRD30A ANKRD54 ANO9 AP1G2 APOB AQP10 AQP8 ARC ARHGAP8 ARHGEF15 ASB16 ASB18 ASB6 ASCC1 ASIC4 ATAD3C ATP13A1 ATP4A ATP5MF ATP5MF-PTCD1 ATP6V1C1 ATP8B3 AZGP1 AZU1 B3GALT4 B3GNT3 B4GALNT2 BAGE BAGE3 BEST2 BICDL2 BLK BRD9 BRF2 BRICD5 BSG BSPH1 C12orf56 C17orf107 C1QA C2 C22orf15 C2CD4C C2orf68 C2orf81 C5AR1 C5AR2 C9orf152 CAPN11 CASP10 CASP14 CATSPERZ CAVIN3 CBFA2T3 CCDC177 CCDC8 CCN6 CCR7 CD22 CD300LF CD37 CD3E CD79A CDA CDH12 CDHR2 CDK11A CDK11B CEBPE CFB CFD CGB1 CGB5 CGB8 CHAT CHRNE CHRNG CHST4 CHTOP CIMAP1A CLASRP CLC CLCC1 CLDN11 CLDN23 CLEC4C CLEC4G CLIC3 CLPS CLPTM1L CNDP2 CNFN CNGA4 CNPY1 COL18A1 COL24A1 CORO6 CPNE7 CRACR2B CRB3 CREB3L3 CREM CRIPTO CRK CRP CST6 CTSW CYBA CYP1A2 CYP26C1 CYP2D6 CYP2W1 CYP4V2 CYSRT1 DAND5 DAXX DCAF8 DDX19A DHPS DHRS2 DMKN DMRTC2 DNAAF1 DNAH12 DNAH3 DNAJC28 DNAJC5G DNAJC8 DNASE1L2 DPEP2 DPEP3 DPPA2 DPPA3 DPRX DRD5 DUSP10 DYNC2I1 DYNLRB1 E2F6 E4F1 ECHDC3 EGFL7 EGR3 EIF2AK1 EIF3G ELANE EMC10 EML2 ENTHD1 EOMES EPHX3 EPN3 EPPIN EPPIN-WFDC6 EPS8L1 EPX ERICH4 ERVV-2 ESPNL ESRP2 ESRRG EVA1B F2RL3 FABP5 FADS6 FAM110A FAM187B FAM209B FAM78A FAM90A1 FCER2 FCRL1 FEM1A FFAR1 FFAR2 FGF3 FIS1 FLT1 FOXI3 FOXL1 FPGS FPR2 FRZB FSCN2 FSTL3 FUT5 FUT6 FZD7 FZD9 GAPDHS GARIN4 GARIN5A GARIN5B GATD3 GCM2 GCNT2 GCSAML GDF15 GFI1 GGCX GGN GH2 GIMAP1 GIMAP1-GIMAP5 GINS2 GIP GIPC3 GLIS1 GNA15 GON4L GPR132 GPR157 GPR17 GPR25 GPR32 GPR35 GPR62 GRB7 GREM1 GRHL2 GSDMA GSDMD GSE1 GSX2 GTF2B GTF3C5 GTSF1 GZMM H1-1 H2AC1 H2BC1 H3C6 HAMP HAS1 HCAR1 HCN1 HEXD HIC1 HIGD1B HK1 HKDC1 HLA-DOA HLA-DRA HNF4G HOXB3 HRAS HRH1 HSD17B1 HSF4 HSPA2 HTR3E ICAM3 IFITM5 IFNL4 IL31 IL32 IL4I1 INPP5A INSL3 INSL4 IQCF5 IRF4 IRF9 ISG15 ITGAL ITGB2 ITPRID1 IVD IZUMO4 JAKMIP3 JAML JMJD8 KASH5 KCNA7 KCNG3 KCNJ4 KIR2DL1 KIR2DL4 KIR2DS4 KIR3DL1 KIR3DL2 KIR3DL3 KLC3 KLF11 KLHL12 KLK1 KLK11 KLK12 KLK15 KLK3 KLK5 KLK9 KPNA6 KPNA7 KRT12 KRT14 KRT16 KRT24 KRT25 KRT26 KRT27 KRTAP1-5 KRTAP10-1 KRTAP10-4 KRTAP10-6 KRTAP10-8 KRTAP10-9 KRTAP12-3 KRTAP12-4 KRTAP13-1 KRTAP17-1 KRTAP4-6 KRTAP4-8 KRTAP9-2 KYAT3 L1TD1 LAIR1 LAIR2 LAMTOR4 LCN6 LCNL1 LDHD LEUTX LILRA1 LILRA2 LILRA3 LILRA4 LILRA5 LILRA6 LILRB1 LILRB2 LILRB4 LILRB5 LIMS2 LRG1 LRRC25 LRRC34 LRRC56 LSM12 LTB4R LTBP4 LTBR LVRN LY6G6F LYNX1 LYPD4 LYPD8 MAB21L4 MAFK MAG MAGOH MAL MAL2 MAPRE1 MCEMP1 MCF2L MDFI MDM4 MED9 MEFV MEIOB MEIOSIN METTL5 MIB2 MIER2 MISP MLXIPL MMEL1 MMP26 MOB3A MRPL43 MRPL45 MRPS10 MRPS17 MS4A12 MS4A14 MS4A15 MS4A3 MS4A7 MT1HL1 MTA3 MTHFSD MTO1 MTPAP MUC12 MUC5B MUC6 MXRA8 MYH1 MYL5 MYO1F MYO1H NAALADL1 NACA2 NANOGNB NAPSA NAT8 NBEA NCR1 NDUFA13 NDUFA3 NDUFAF1 NDUFB7 NELFA NEU4 NEUROG1 NFX1 NHP2 NIBAN3 NIFK NKG7 NKPD1 NKX6-2 NLRP11 NLRP12 NLRP13 NLRP2 NLRP4 NLRP5 NLRP7 NLRP8 NLRP9 NOC2L NODAL NOL12 NOSIP NPC1L1 NPLOC4 NPRL3 NR4A2 NR5A1 NRN1 NWD1 NXNL1 OOSP2 OPLAH OR10G2 OR10G3 OR13C8 OR1A2 OR1G1 OR1I1 OR1L1 OR1M1 OR2T11 OR2Y1 OR2Z1 OR3A2 OR4D6 OR5AC2 OR5D18 OR5M8 OR6B2 OR6K2 OR7A17 OR7C2 OR7G1 OR7G2 OR8B4 OR8B8 OR8H1 OR9A4 OR9G4 ORM2 OSCAR OSGIN1 OTP OTX1 OVOL1 OXCT2 PABPC4L PARVB PARVG PAX6 PAX8 PCDHA10 PCDHA13 PCDHA8 PCDHGA12 PCSK4 PDE4C PDE6B PDPK1 PDPN PERM1 PEX19 PGLYRP4 PHOX2A PHOX2B PIWIL1 PKD2L1 PKP1 PKP3 PLA2R1 PLD6 PLEKHA2 PLEKHG4 PLIN4 PLIN5 PLK5 PLVAP PNLDC1 PNPLA2 POLR2E POTED POTEH PPAN PPAN-P2RY11 PPL PPP3R2 PRAM1 PRAP1 PRDM9 PRELID3B PRKCZ PRMT8 PROCA1 PRODH2 PROP1 PRPH PRR22 PRR30 PRR5 PRRG2 PRSS16 PRSS27 PRSS50 PRSS57 PRTN3 PRX PSAPL1 PSCA PSG1 PSG11 PSG3 PSG6 PSG7 PSG8 PSG9 PSMB4 PSMG3 PSPN PTGER1 PTK6 PYCR1 RAB20 RAB32 RAB34 RAC1 RASSF10 RAX2 RBFOX3 RBM46 RBMXL1 REC114 RELB RFPL2 RFPL4A RFX4 RGS12 RGS14 RIMKLB RLN3 RNASE11 RNASE12 RNF183 RNF207 RNF222 RNF223 RNF224 RNF225 RPAP1 RPGRIP1 RPL32 RPL7L1 RPS10 RPS10-NUDT3 RPS24 RPS7 RPS9 RREB1 S100A8 S1PR4 SACK1C SACK1F SACK1H SBSN SCART1 SEC14L4 SEC14L5 SELE SEPTIN1 SEPTIN9 SERPINB4 SERPINB9 SH2B1 SHTN1 SIGIRR SIGLEC10 SIGLEC11 SIGLEC12 SIGLEC14 SIGLEC6 SIGLEC7 SIGLEC8 SIGLEC9 SIGLECL1 SIRPB2 SLC13A5 SLC15A3 SLC16A8 SLC18A3 SLC22A31 SLC25A16 SLC25A44 SLC2A13 SLC2A14 SLC30A3 SLC34A3 SLC35D3 SLC35G3 SLC37A3 SLC49A3 SLC6A16 SLC6A2 SLC6A20 SLC7A4 SLFN12 SMU1 SNED1 SNRNP35 SNRNP70 SNX11 SOX10 SPECC1L SPMAP2 SRD5A2 SRR SSUH2 ST6GALNAC1 STAG3 STK3 STOX1 STXBP2 SULT2A1 SULT2B1 TACSTD2 TAF1C TAGLN2 TAS1R3 TBX2 TCEA3 TCF7L2 TEKT4 TESMIN TEX101 TFAP2A TGFBR3L THPO TJP3 TM4SF19 TMCO6 TMEM150B TMEM200B TMEM54 TNFRSF17 TNFSF14 TOLLIP TPD52 TPM4 TPSD1 TPSG1 TRIL TRIM5 TRIM63 TRIM72 TRIML1 TRIOBP TRPM2 TRPV5 TSPAN10 TSSK6 TTLL1 TUBA1C TUBGCP6 TWNK TXNRD1 UAP1L1 UBL7 UBXN1 UGT1A10 UGT1A6 UGT3A1 UNC45A UPK1A UQCRHL USHBP1 USP39 USP6 UTS2 UTS2R VAV1 VHLL VPREB1 VPS37B VRK2 VSTM1 WDR24 WDR59 WDR81 WIPI2 WNK4 WNT16 WNT5A WWTR1 YJEFN3 ZACN ZAN ZAP70 ZAR1 ZC3H3 ZDHHC11 ZDHHC4 ZFAND2A ZFHX4 ZIC1 ZNF14 ZNF169 ZNF276 ZNF317 ZNF445 ZNF492 ZNF534 ZNF560 ZNF562 ZNF618 ZNF716 ZNF735 ZNF77 ZPBP2 ZSCAN10 ZSCAN5B
Column: vdae023_suppl_supplementary_table_s3.xlsx-Top_1000_Genes_By_JSD-DIPG-720

Paper: PMC10926944 (part 2 of 10)
